Source: Rummagene, which extracts columns of genes from supplementary tables. Genes are given as human symbols even where the study used another organism, and not in the table's order.

Genes (27): FOXO3, MSH2, ABCB1, APC, ABCG2, BRCA1, PTEN, SULF2, RAB6C, CDKN2A, GSTP1, FANCF, TP73, IGFBP3, PLAU, DNAJC15, RASSF1, HIC1, BAD, BIRC5, CDH1, MLH1, ARHGEF2, APAF1, RALBP1, ESR1, TGM2
Column: pone.0011002.s002.xls-Tabelle1-Gene
Caption: of methylation in any cell line and hence are not listed in Table 1. **Table S2**  Methylation levels from all analyzed CpG sites. Methylation levels (M/[M+U])×100 are shown from all CpG sites of the investigated cell lines MCF-7_wt, MCF-7_ADR, OVCAR-5, OVCAR-4 and NCI/ADR-RES, together with the levels obtained from hybridization of 100% methylated, as well as 100% unmethylated, fragment pools. Columns SD show standard deviations.(0.27 MB XLS)  Click here for additional data file

Paper: PMC2882327
